Paper: PMC3427281
Gene lists read by software from the paper's tables and supplementary files (Rummagene). Names were converted to human gene symbols, whatever the organism studied; row order is not kept.

Column: epi-7-858.nxml--Motifs
Caption: revealed significant enrichment for several specific transcription factor binding sites covering the methylated CpGs (**Table 1**)  Table 1. Enriched TF motifs covering CpGs with positive correlation to gene expressionMYCMAXCLOCKBMALEBOXMAXMYCNMYCUSF2USFSTRA13ARNTSREBP1CREBP1KID3ZF5HIF1
Genes (9): ARNT, HIF1A, MAX, MYC, MYCN, SREBF1, USF2, ZBTB14, ZNF354C

Column: epi-7-858-s02.xls-Variation_OFF_redo_0_4-Unnamed_4
Genes (435): ABCA3, ACP5, ACVR1B, ACY1, ADHFE1, AHSP, ALDH7A1, ALOX12, AMT, ANKRD36B, ANKRD7, APBA2, ARHGEF4, ARID3A, ASAP1, ASZ1, ATG101, ATMIN, ATP10A, ATP2B2, ATP5MC1, ATP8A2, ATXN3, AURKA, B4GALNT2, BCL6, BIN1, BST2, C1QA, C1QB, C1QC, C1R, C5AR1, C7orf33, CA3, CALCOCO2, CAPN2, CAPN9, CBLN4, CCL11, CCL2, CCL8, CCN4, CCND1, CCND2, CCNDBP1, CD14, CD38, CD40, CDH11, CDH12, CDH17, CDH8, CDIPT, CDK14, CDKN2A, CDKN2B, CDO1, CEBPG, CELSR3, CFAP100, CFTR, CHODL, CHST15, CIDEB, CLIC6, CNGA1, CNOT6, COL11A1, COL17A1, COL18A1, COL1A1, COL5A2, COL8A2, CPA3, CPEB2, CPXM2, CPZ, CREB5, CRISPLD2, CSF3R, CSMD1, CTNNA2, CTSA, CTSE, CTTNBP2, CUEDC1, CYRIA, DCC, DDX49, DEFB118, DEFB119, DGKA, DGKI, DHRS2, DISP1, DLK1, DLX5, DNM3, DQX1, EBPL, ECH1, EIF5A2, ENPEP, EOMES, EPB41L3, EPHX3, EVX1, EXOG, F10, F12, FAM110B, FAM135B, FAM20A, FAM50B, FBXL5, FBXO2, FCER1A, FFAR2, FIGNL1, FLRT2, FOXA2, FOXD2, FZD10, FZD2, GALR1, GALR2, GAS6, GAS7, GCM2, GDF10, GDF2, GDF5, GDF7, GDPD3, GGT6, GHSR, GLT1D1, GML, GNG4, GPR15LG, GPR26, GPSM1, GRB10, GRIK2, GRIP1, GRM4, GRM7, H1-5, H2AC16, H2BC3, H3C12, H4C11, H4C12, H4C6, H4C8, H4C9, HCLS1, HHIPL2, HK3, HLF, HMGCS2, HNMT, HOXA1, HOXA11, HOXA13, HOXA2, HOXA4, HOXA5, HOXA6, HOXA7, HOXA9, HOXB1, HOXB13, HOXB2, HOXB3, HOXB4, HOXB5, HOXB6, HOXB7, HOXB8, HOXB9, HOXD1, HOXD10, HOXD11, HOXD12, HOXD13, HOXD3, HOXD4, HOXD8, HOXD9, HS3ST3B1, HSPA1A, HSPA2, IFI27, IFITM2, IFNG, IFNLR1, IKZF1, IL19, IL22, INSL4, IRAK3, IRF4, IRF8, IRX2, IRX4, ISG20, IVL, KCNA1, KCNA5, KCNA6, KCNB2, KCNJ2, KCNJ6, KCNQ1, KLF11, KLK11, KRT13, KRT15, KRT2, KRT20, KRT7, KRT71, KRT73, KRT76, KRTAP11-1, KRTAP13-3, KRTAP13-4, KRTAP6-2, L3MBTL4, LAMA1, LAMA4, LCE5A, LGALS4, LHPP, LHX2, LILRB3, LPXN, LRRTM1, LSM8, LTO1, LY6D, MAPK15, MARCHF1, MLH1, MMP26, MMRN2, MON1B, MST1R, MSX1, MTX2, MUC1, MYH1, MYO1F, MYOD1, NDN, NFIX, NIBAN1, NID2, NIPSNAP1, NLGN2, NME5, NPAP1, NPR3, NR1H3, NRM, NRXN1, NTF3, OAT, OLIG2, OR2C3, P2RY13, P2RY6, PADI3, PCDHGB7, PCP4, PDGFRB, PDILT, PDPK1, PDX1, PENK, PKN1, PLA2G2F, PLA2G4C, PLCB1, PLCE1, PLCL1, PLCZ1, POU4F2, PPP1R9A, PRAC1, PRDM11, PRDM14, PROK2, PRTN3, PRUNE2, PTGDR, PTGER2, PTK6, PTPN20, PTPN7, PTPRCAP, PTPRN2, PXDN, RAB34, RAB37, RAB3IL1, RARB, RARRES2, RASA4, RASSF1, RBFOX1, RBP1, REG1A, REG3A, REG3G, RIMBP2, RPH3AL, RPL39L, RSPH9, RUNX3, S100A4, S100A9, SCGB1D1, SCN7A, SCNN1A, SEMA3B, SERPINA1, SERPINA12, SERPINC1, SETBP1, SHANK2, SIX6, SKAP1, SLC14A1, SLC15A4, SLC22A12, SLC2A2, SLC35F3, SLC49A3, SLC6A15, SLC6A18, SLC6A3, SLC7A7, SLC9A3, SLCO4A1, SLITRK5, SMAD9, SNCG, SNRPN, SNTB1, SNURF, SORBS3, SORCS1, SOX15, SOX17, SPAG6, SPATC1L, SPESP1, SPINK1, SPRR3, SST, STON1, SULT1C2, SYNDIG1, TAMALIN, TBC1D10C, TBX4, TBX5, TBXT, TERT, TGFB3, TICRR, TINAG, TJP2, TM4SF1, TM4SF19, TMEM106A, TMEM119, TMEM200A, TMEM40, TNFAIP2, TNFSF11, TNNC1, TNS4, TP53TG3, TP73, TPSAB1, TPSD1, TRHR, TRPA1, TRPV4, TSHZ3, TSPAN18, TTLL6, TULP2, UBD, UBE2E3, UBE3A, UGT1A1, UGT3A1, UTF1, VILL, VIM, VIPR2, VSIG2, VWC2, VXN, WDR72, ZFP28, ZFP3, ZFP37, ZFP41, ZFP42, ZFR, ZIC1, ZMYND10, ZMYND12, ZNF135, ZNF154, ZNF423, ZNF471, ZNF488, ZNF501, ZNF540, ZNF541, ZNF660, ZNF662, ZNF667, ZNF671, ZNF672, ZNF71, ZNHIT6, ZPBP
